Paper: PMC7494854
Source: Rummagene, which extracts columns of genes from supplementary tables. Genes are given as human symbols even where the study used another organism, and not in the table's order.

Column: 41419_2020_2930_MOESM8_ESM.xls-JASPAR-Unnamed_1
Caption: Table 2-JASPAR data
Genes (98): SREBF2, SP2, ZEB1, YY1, STAT1, TCF7L2, ZNF384, TBX20, TFAP2C, SHOX, TBX21, TBX15, SIX1, ZNF143, TFE3, TFAP2B, ZIC4, RUNX1, POU5F1B, SPI1, TBX5, SP3, RELB, SREBF1, RAX, ZBTB7B, SPIB, POU6F1, TP63, VSX2, UNCX, RAX2, TBX4, ZIC1, ZBTB18, SP4, VENTX, TCF3, RFX2, RORB, SOX13, RELA, ZBTB7C, VAX2, TFCP2, RORC, SNAI2, TEAD2, VSX1, STAT3, RBPJ, TBXT, PRRX1, SRF, TCF7L1, TEAD4, USF2, RFX3, YY2, ZBTB7A, THAP1, ZNF740, TFEC, TWIST1, SOX15, TCF4, VAX1, RFX4, SPIC, TBR1, RUNX3, RUNX2, ZNF263, TFAP2A, TFEB, TEAD3, TEAD1, SP1, ZSCAN4, SP8, VDR, POU6F2, RFX5, ZNF354C, RORA, SRY, SOX10, SOX9, PRDM1, TBX1, SPDEF, TBX2, USF1, RHOXF1, XBP1, TBX19, RREB1, REL
